Paper: PMC5554394
Source: Rummagene, which extracts columns of genes from supplementary tables. Genes are given as human symbols even where the study used another organism, and not in the table's order.

Column: evx136.nxml--Gene_Name
Caption: including these examples and other cases discussed in the next sections, is available from **table 1**  Examples of Mammalian-Specific Genes FamiliesSCGBPRM3CSN1S1LCE6AIL2MUC7NNATIGIPSMCPCLLU1HMHB1DCDMYEOVRP11-429E11.3RP11-45H22.3
Genes (11): CSN1S1, DCD, HMHB1, IGIP, IL2, LCE6A, MUC7, MYEOV, NNAT, PRM3, SMCP
